Paper: PMC8795445
Gene lists read by software from the paper's tables and supplementary files (Rummagene). Names were converted to human gene symbols, whatever the organism studied; row order is not kept.

Column: 41698_2021_247_MOESM2_ESM.xlsx-Hoja3-Unnamed_0
Caption: similar to surgery samples from TCGA Ovarian PanCancer Atlas, especially in amplification (Supplementary Data **1**)  Supplementary Data 1
Genes (69): PIK3CA PTEN GNAS NRAS FGF12 NF1 DNMT3A CRKL CDK6 PIK3C2B CSF3R NF2 PRKN EP300 SOX2 KRAS MCL1 TP53 CUL4A IKBKE TEK FUBP1 PRKCI AKT2 RICTOR KMT2A FGFR2 BRCA1 IGF1R FANCA EMSY RAD21 IRS2 MYCL FGF19 BCL2L1 LYN MYC FGF4 ATM APC FGF3 CDKN2A ARFRP1 FBXW7 TET2 BRIP1 HGF AKT3 MED12 RB1 CCNE1 PARP1 SMAD4 AURKA EPHA3 BRCA2 CREBBP MET NSD3 FAS MDM2 MAPK1 ARID1A MTAP MDM4 CTNNB1 FGFR1 CDKN2B
